Source: Rummagene, which extracts columns of genes from supplementary tables. Genes are given as human symbols even where the study used another organism, and not in the table's order.

Genes (30): UBE2S, TUBB, LFNG, TRIP13, PKMYT1, SKA3, TUBA1A, SLC43A3, CDC6, PIMREG, RFC3, MCM5, BAIAP2L2, CDC20, CLN6, TK1, UBE2C, TUBA1B, CENPM, PEX39, ERVMER34-1, MCM10, NRM, TYMS, BIRC5, METRN, CDCA3, SLC25A19, ANTKMT, UHRF1
Column: 13062_2026_916_MOESM3_ESM.docx-1-Gene_name

Genes (30): MCM7, DSCC1, ZWINT, DTL, PLK1, SUV39H1, ASF1B, NOP56, CDCA7, SRM, DCLRE1B, TROAP, CDC25A, RAD51, CD320, RRM2, SPC25, RHOD, H2AX, SNRPA, PSMC3IP, PSAT1, SHCBP1, MYBL2, ADISSP, MRPL12, F12, CDT1, NCAPH, TUBG1
Column: 13062_2026_916_MOESM3_ESM.docx-1-Gene_name_1

Genes (30): TEDC2, TCF19, PAGR1, LMNB1, CDCA5, MIF, PRC1, BOP1, E2F1, SPC24, ORC6, DDIAS, CDC45, WDR4, PHGDH, EXOSC4, FEN1, TPX2, RMI2, POLA2, ATP5F1D, HSPBP1, PTGER2, SLX9, MELK, TEDC1, IPO4, SPAG5, CLSPN, MCM2
Column: 13062_2026_916_MOESM3_ESM.docx-1-Gene_name_2

Paper: PMC13753205
